Gene lists read by software from the paper's tables and supplementary files (Rummagene). Names were converted to human gene symbols, whatever the organism studied; row order is not kept.

Genes (21): ADGRF4, COL7A1, BMP1, CALD1, EEPD1, FLNA, GALNT2, CMTM3, AFAP1L2, DBN1, BEAN1, GADD45B, ARHGEF40, ANKLE2, FRMD6, COL1A1, CERCAM, EPHB2, ARHGEF18, CHST3, ACTN1
Column: oncotarget-10-810.nxml--Symbol
Caption: counted as events were estimated for a 136-sample FFPE tumor subset of the Schabath **4**  Association of immunohistochemistry staining with survival in formalin fixed paraffin-embedded samples3 yearTGFβ-EMTTGFβ-EMTNA2ABTLACDH1CTLA4INOSLAG3PDL-1PLAURSMAD7TIM3

Genes (22): PLEK2, METRNL, IL11, PDLIM7, NKAIN4, ITGA5, LAMC2, LTBP4, PLAUR, PMEPA1, KLF7, MAF, NCOR2, MBOAT2, KCTD11, LTBP3, NAV1, PEA15, LTBP1, MLXIP, JUNB, PIK3CD
Column: oncotarget-10-810.nxml--Unnamed_1

Genes (21): TIMP2, SKIL, SHANK3, SNAI1, WNT7A, PPP1R18, TP53I3, RHOD, SERPINE1, CAVIN1, TSPAN2, ZFP36L1, SAMD4A, PPP1R13L, VCAN, TGFB1I1, TRIO, SMAD7, TPM1, TGFBR1, PXDC1
Column: oncotarget-10-810.nxml--Unnamed_2

Genes (7): SMAD7, CDH1, HAVCR2, PLAUR, BTLA, CTLA4, LAG3
Column: oncotarget-10-810.nxml--Unnamed_0

Paper: PMC6368226
